Paper: PMC12892134
Source: Rummagene, which extracts columns of genes from supplementary tables. Genes are given as human symbols even where the study used another organism, and not in the table's order.

Column: DataSheet1.pdf-0-Gene
Genes (6): CYP1A2, CYP2A6, CYP2D6, GSTM1, GSTP1, GSTT1
